Paper: PMC13132789
Source: Rummagene, which extracts columns of genes from supplementary tables. Genes are given as human symbols even where the study used another organism, and not in the table's order.

Column: DataSheet2.xls-Table_2-gene_name
Genes (276): PNPT1, TYK2, DDB2, NDRG1, TLR3, PMVK, TXNIP, EPHA3, ENDOG, SELENOH, CDK6, HDAC1, ABI3, PRMT6, SPIN1, RBX1, FOXO3, FOS, TXN, EZH2, MCL1, ZFP36, AKR1B1, GKN1, PIM1, PTTG1, SERPINE1, FXR1, CIP2A, ITPKB, RAD21, IRF7, NEK1, ARPC1B, KDM5B, MYC, PRKCD, TRPM8, IGFBP3, PPM1B, PDCD10, PEX19, RB1, VENTX, ID4, ITPK1, SREBF1, AGT, PAK4, TGFB1I1, SFN, TMSB4X, STAT5B, RAF1, BCL6, CAVIN1, CDK18, NEK6, HRAS, IRF3, NUAK1, SIK1, RNASEL, CEBPB, GNG11, CKB, SRC, ADCK5, CXCL8, SMARCB1, MECP2, TPR, MAP3K6, SOX2, ATF7IP, MAP2K2, HSPB2, KCNJ12, PATZ1, PML, MATK, AAK1, SGK1, SYK, TP53, CDK2AP1, G6PD, SENP1, CDKN1C, BRD7, PPM1D, HIVEP1, CDKN1B, TERT, ID1, ALOX15B, CDK4, LGALS3, SIRT1, TP63, RUNX1, CDKN2A, BMI1, MAP3K7, FBXO31, RSL1D1, DEK, MYLK, STK32C, STK40, ZMAT3, KSR2, SP1, PRPF19, MAP2K1, ING2, BRAF, LIMK1, MAD2L1, MVK, DLX2, P3H1, PSMB5, ASF1A, SIRT6, MAPK14, FOXM1, ETS1, EHF, MAP2K6, BAG3, RBP2, AKT1, PEBP1, BHLHE40, TOP1, FASTK, CCND1, TACC3, SIN3B, MAPK12, TFDP1, IRF5, VEGFA, MAPKAPK5, GATA4, BRCA1, WRN, NINJ1, HMGB1, TRIM28, SOD1, SMG1, DPY30, MOB3A, NEK4, DUSP3, WT1, DHX9, SLC13A3, TNFSF15, PIK3C2A, SOX5, DUSP16, ACLY, PIAS4, PDZD2, XAF1, E2F1, POU5F1, BTG3, WNT2, IGFBP6, ING1, PCGF2, SPOP, NTN4, PLA2R1, AURKA, USP1, NANOG, CXCL1, CSNK1A1, HJURP, CDKN1A, CSNK2A1, MMP9, TFAP4, POT1, WWP1, CBX8, IFNG, LIMA1, NOTCH3, HK3, SNAI1, CBX7, LEO1, KDM4A, CTNNAL1, CHEK1, MAGOHB, ETS2, ASPH, KL, TBX2, DGCR8, DHCR24, ERRFI1, IGFBP5, SENP2, YPEL3, NADK, CCN1, CDKN2AIP, SLC16A7, CPEB1, GLB1, CENPA, PRKCH, WNT16, PKM, MAP4K1, AR, AXL, SRSF1, EWSR1, HEPACAM, UBTD1, ITGB4, BLK, CDK1, NOX4, OTX2, MXD4, MAST1, SUPT5H, CDKN2B, TERF2, NFE2L2, MORC3, SMURF2, ZNF148, SENP7, TNFSF13, MAGOH, YAP1, ATM, MAP2K7, MDH1, IGFBP1, HSPA5, MAP2K3, IL1A, RPS6KA6, LATS1, SMARCA4, RUVBL2, PDIK1L, GAPDH, CAV1, PSMD14, NR2E1, SORBS2, SOCS1, BLVRA, PIK3R5, MCRS1, SIX1, PDPK1, PROX1, ITSN2, GRK6, MAGEA2, PBRM1, HDAC4
